Source: Rummagene, which extracts columns of genes from supplementary tables. Genes are given as human symbols even where the study used another organism, and not in the table's order.

Genes (8): ATF6, CAT, DDIT3, EIF2AK3, ERN1, HSPA5, SOD1, SOD2
Column: mmc1.doc-0-Gene
Caption: Multimedia component 1

Paper: PMC8844831
